Paper: PMC12423419
Source: Rummagene, which extracts columns of genes from supplementary tables. Genes are given as human symbols even where the study used another organism, and not in the table's order.

Column: mmc1.docx-0-Gene_symbol
Genes (12): BDNF CCL2 CCN1 CCN2 GAPDH HES1 HES5 HEY1 IL18 IL6 TNFAIP3 TNFSF15
